Paper: PMC8253786
Gene lists read by software from the paper's tables and supplementary files (Rummagene). Names were converted to human gene symbols, whatever the organism studied; row order is not kept.

Column: 41598_2021_93162_MOESM1_ESM.docx-0-Abbreviation
Caption: using the Benjamini–Hochberg method9. All tests for differential expression can be found in Table **A2**  Supplementary Information
Genes (51): ALCAM AXL AZU1 CCL15 CCL16 CCL22 CCL24 CD163 CD93 CDH5 CHI3L1 CHIT1 CNTN1 COL1A1 CPA1 CPB1 CSTB CTSD CTSZ CXCL16 EGFR EPHB4 FABP4 FAS GRN HSPG2 ITGB2 KLK6 LTBR MB MEPE MPO PCSK9 PGLYRP1 PI3 PON3 PRTN3 RARRES2 RETN SCGB3A2 SELE SELP SPON1 SPP1 TFF3 TFPI TIMP4 TNFRSF10C TNFRSF11B TNFRSF14 TNFSF13B

Column: 41598_2021_93162_MOESM1_ESM.docx-1-Protein; 41598_2021_93162_MOESM1_ESM.docx-2-Protein
Caption: using the Benjamini–Hochberg method9. All tests for differential expression can be found in Table **A2**  Supplementary Information
Genes (50): ALCAM AXL AZU1 CCL15 CCL16 CCL24 CD163 CD93 CDH5 CHI3L1 CHIT1 CNTN1 COL1A1 CPA1 CPB1 CSTB CTSD CTSZ CXCL16 EGFR EPHB4 FABP4 FAS GRN HSPG2 ITGB2 KLK6 LTBR MB MEPE MPO PCSK9 PGLYRP1 PI3 PON3 PRTN3 RARRES2 RETN SCGB3A2 SELE SELP SPON1 SPP1 TFF3 TFPI TIMP4 TNFRSF10C TNFRSF11B TNFRSF14 TNFSF13B
